Paper: PMC7186505
Gene lists read by software from the paper's tables and supplementary files (Rummagene). Names were converted to human gene symbols, whatever the organism studied; row order is not kept.

Column: fgene-11-00320.nxml--Gene
Caption: frequency of occurrences in the results of different approaches. We summarized the results in **Table 1**  Summary of 55 prioritized causal genesLPLCOL4A2PLGCDKN2BCOL4A1FESFLT1FN1IL6RLPAPCSK9PSRC1SMAD3SWAP70VAMP8ABCG5ABCG8ABOACAD10ALDH2APOA1APOBARNTLATXN2CABIN1CETPCXCL12EDNRAEPORFURINGGCXGIGYF2HNRNPUL1ITGB5LDLRLIPAMAP3K4MRASNOS3NRP1NT5C2PEMTPPAP2BPTPN11RESTRHOARRBP1SH2B3SMG6SOD2SVEP1TGFB1TRIB1UBE2ZZEB2
Genes (55): ABCG5, ABCG8, ABO, ACAD10, ALDH2, APOA1, APOB, ATXN2, BMAL1, CABIN1, CDKN2B, CETP, COL4A1, COL4A2, CXCL12, EDNRA, EPOR, FES, FLT1, FN1, FURIN, GGCX, GIGYF2, HNRNPUL1, IL6R, ITGB5, LDLR, LIPA, LPA, LPL, MAP3K4, MRAS, NOS3, NRP1, NT5C2, PCSK9, PEMT, PLG, PLPP3, PSRC1, PTPN11, REST, RHOA, RRBP1, SH2B3, SMAD3, SMG6, SOD2, SVEP1, SWAP70, TGFB1, TRIB1, UBE2Z, VAMP8, ZEB2

Column: Data_Sheet_1.docx-0-Gene_symbol
Caption: affect CAD risk at P < 8.7 × 10–6 (Bonferroni corrected P < 0.05, **Supplementary Table S1**)  Click here for additional data file
Genes (16): ABO, BSND, CABIN1, EIF6, FAM177B, FES, GALNT4, GGCX, LIPA, LPL, MAT2A, MRPS6, NT5C2, PSRC1, SUSD2, USP39

Column: Data_Sheet_1.docx-1-Gene_symbol
Caption: affect CAD risk at P < 8.7 × 10–6 (Bonferroni corrected P < 0.05, **Supplementary Table S1**)  Click here for additional data file
Genes (6): LIPA, MAT2A, NT5C2, PSRC1, SWAP70, VAMP8

Column: Data_Sheet_1.docx-2-GENE
Caption: affect CAD risk at P < 8.7 × 10–6 (Bonferroni corrected P < 0.05, **Supplementary Table S1**)  Click here for additional data file
Genes (29): ABCG5, ABCG8, APOA1, APOB, CETP, COL4A1, EDNRA, FES, FLT1, GGCX, GIGYF2, HDAC9, HNF1A, KSR2, LDLR, MIA3, NOS3, PCSK9, PDGFD, PLG, PLPP3, REST, SH2B3, SLC22A3, SLC22A4, SORT1, SVEP1, UBE2Z, ZPR1

Column: Data_Sheet_1.docx-2-GENE_1
Caption: affect CAD risk at P < 8.7 × 10–6 (Bonferroni corrected P < 0.05, **Supplementary Table S1**)  Click here for additional data file
Genes (29): ANKS1A, BMAL1, C2, COL4A2, CTR9, CXCL12, FN1, FURIN, IL6R, ITGB5, LPA, LPL, LRP1, MC4R, MRAS, PEMT, PMAIP1, RASD1, RHOA, SCARB1, SLC22A5, SMAD3, SMG6, TGFB1, TRIB1, UMPS, VAMP8, ZC3HC1, ZEB2

Column: Data_Sheet_1.docx-4-Gene
Caption: affect CAD risk at P < 8.7 × 10–6 (Bonferroni corrected P < 0.05, **Supplementary Table S1**)  Click here for additional data file
Genes (50): AGPAT1, ARHGDIA, CAP1, CCNH, CCT3, CCT7, CDC27, CDK4, COA4, COL4A2, DDX21, DNAJC8, DUSP5, EIF3E, EIF4G1, ELOVL1, EPRS1, FLOT2, G3BP1, GORASP2, GSTM1, HNRNPUL1, LSM4, LSM7, MAGOH, NDEL1, NFKB1, NOTCH2, NRP1, PHACTR2, PLK1, PSMA4, PSMA7, PSMD11, PSMD4, RNF13, RPA1, RPL9, RPS2, RRBP1, SMC3, SNRPA1, SNRPD3, SNRPG, STIL, THBS1, TMED2, TRAM1, UBA7, WDR77

Column: Data_Sheet_1.docx-6-Symbol
Caption: affect CAD risk at P < 8.7 × 10–6 (Bonferroni corrected P < 0.05, **Supplementary Table S1**)  Click here for additional data file
Genes (10): ADORA2A, CDKN2A, CDKN2B, DERL3, DHCR24, LPA, MAP3K4, PCSK9, PLG, SOD2

Column: Data_Sheet_1.docx-7-Gene_symbol
Caption: affect CAD risk at P < 8.7 × 10–6 (Bonferroni corrected P < 0.05, **Supplementary Table S1**)  Click here for additional data file
Genes (5): ATP5MC1, EIF2B2, IL6R, SWAP70, VAMP8

Column: Data_Sheet_1.docx-8-Gene
Caption: affect CAD risk at P < 8.7 × 10–6 (Bonferroni corrected P < 0.05, **Supplementary Table S1**)  Click here for additional data file
Genes (35): ABCG5, ABCG8, ACAD10, ACAD11, ALDH2, APOA5, APP, ASZ1, ATXN2, CALD1, CDK8, COL4A1, COL4A2, COL5A2, CYP46A1, EGFR, ESR1, FBN1, FLT1, FN1, GUCY1B1, IFNGR1, LPL, MDM2, NME4, NPM1, PECAM1, PLG, PPP1CC, PRKN, PTPN11, PTPN18, PXN, SMAD3, SPARC

Column: Data_Sheet_1.docx-9-Gene_symbol
Caption: affect CAD risk at P < 8.7 × 10–6 (Bonferroni corrected P < 0.05, **Supplementary Table S1**)  Click here for additional data file
Genes (430): ABCA1, ABCA8, ABCC10, ABHD2, ABI3, ACAA2, ACOX1, ACTR2, ACVR1B, ACVR2A, ACVRL1, ADAM19, ADAMTS7, ADAMTSL4, ADD1, ADRA1A, AEBP2, AHDC1, AKAP12, AKAP13, ALCAM, ALDH2, ALS2CL, ANGPTL4, ANKRD50, APOA1, APOB, APOC1, APOC3, APOE, APOF, ARAP3, ARHGAP26, ARHGAP42, ARID4A, ARL15, ARL4C, ARLN, ARNT, ARVCF, ATF3, ATN1, ATP2B1, ATXN2, AXL, AZGP1, BACH1, BCAM, BCAR1, BCAS3, BCL2, BCL3, BMAL1, BMP1, BMPR2, BTBD2, C1GALT1, C1S, C5, CABIN1, CALCRL, CARM1, CASZ1, CAVIN1, CBLC, CCDC92, CCDC97, CDC42SE1, CDH13, CDKN1A, CDKN2B, CELF1, CERS2, CETP, CFTR, CLPTM1, COL4A1, COL4A2, COL4A4, COL6A3, COL7A1, CORO1C, CPD, CREBRF, CSK, CSNK1G2, CSNK1G3, CTSH, CTSK, CTTN, CX3CL1, CXCL12, CYP2S1, DAB2, DAG1, DDIT4, DENND2B, DENND5A, DIAPH1, DISP1, DNAJB12, DNM2, DOCK5, DOK3, DSC3, DSTN, DUSP6, DYSF, EDN1, EDNRA, EFCAB13, EFNA5, EHMT1, ELL, EPOR, ETS2, EXOC3L4, EYA3, FAM193B, FAM222B, FARP1, FBN2, FBXL20, FES, FGD5, FGD6, FGR, FHL3, FLT1, FN1, FNDC1, FNDC3B, FOXL1, FURIN, FZD7, GALNT2, GATA6, GATAD2A, GDF15, GEM, GGT5, GIGYF2, GJA1, GMIP, GOSR1, GXYLT2, HBP1, HGFAC, HIC1, HIRA, HIVEP2, HNRNPUL1, HP, HTRA1, HYOU1, IGF2BP1, IGF2BP2, IGF2R, IL6R, INHBC, INKA1, INO80, ITCH, ITGB5, ITIH4, KANK2, KAT2A, KCNK5, KDELR2, KDM2B, KDM4B, KIAA0040, KIAA1217, KLF3, KLF4, KLHDC8B, KLHL25, KMT2A, LAMB2, LAYN, LDLR, LGR4, LHFPL2, LIMS2, LIN28A, LIPC, LIPG, LMOD1, LNPEP, LOX, LOXL1, LPA, LPL, LRRC2, MAFB, MAGI3, MAP1LC3A, MAP3K1, MAP3K11, MAP3K4, MARK3, MARK4, MAST4, MAU2, MCL1, MCU, MERTK, MIER3, MITF, MPDZ, MPZL2, MPZL3, MRTFA, MSL2, MTMR11, MTMR3, MXRA7, MYBPC3, MYH7B, MYL3, MYO7B, MYO9B, MYOZ2, NAGLU, NBEAL1, NBEAL2, NBR1, NCOA1, NCOA6, NECTIN2, NEDD9, NEK9, NF2, NFAT5, NFIB, NGF, NOS3, NPC1, NPC1L1, NPEPPS, NPHP3, NREP, NRIP1, NRP1, OAZ2, OGDH, OTUD7B, P2RY1, P4HA2, PALLD, PCDHGA10, PCDHGB7, PCDHGC3, PCGF2, PCIF1, PCNX3, PCSK9, PDE3A, PDE5A, PDLIM5, PDLIM7, PDS5B, PEMT, PFKFB4, PGPEP1, PHETA1, PHOSPHO1, PID1, PIK3CB, PKN2, PLAUR, PLCE1, PLCG1, PLEKHA1, PLEKHA7, PLEKHG1, PLEKHH2, PLEKHH3, PLG, PLPP3, PLTP, PLXNB1, PML, PPARG, PPFIA1, PPP2R2A, PPP2R3A, PRDM6, PRKAR2A, PROCR, PRUNE1, PSAP, PTGIS, PTH1R, PTK7, PTPN11, PTPN23, PTPRJ, R3HDM2, RAB27B, RAB34, RAB5C, RAC1, RAI1, RAPH1, RASGEF1B, RBPMS2, RCN3, REEP3, RELA, RELB, REST, RETREG3, RGL3, RHBDD1, RHOA, RIC8A, RPS6KA1, RRBP1, RSBN1, RSPO3, RYBP, SASH1, SBF2, SCAF11, SCAMP2, SCAMP4, SCAP, SCUBE3, SEMA5A, SERPINA1, SERPINH1, SERTAD4, SETD2, SF3B4, SFTPC, SH2B3, SH3PXD2A, SHISA5, SHROOM3, SIDT2, SIK2, SIK3, SINHCAF, SIPA1, SKI, SLC22A1, SLC26A6, SLC27A6, SLC2A12, SLC39A13, SLC44A2, SLC75A1, SMAD3, SMAD7, SMARCA4, SMARCC1, SMG6, SOD2, SORBS2, SPAG9, SPECC1L, SPI1, SREBF1, SRPRA, SSH1, SSH2, ST3GAL2, ST3GAL4, STAG1, SUPT6H, SVEP1, SWAP70, TAB2, TAGLN, TBC1D10A, TBX20, TBX3, TBXAS1, TCF21, TCF7L2, TEAD3, TEK, TENT5A, TET2, TFPI, TGFB1, TGFB2, TGM2, TIRAP, TMEM150A, TMEM204, TNN, TNS1, TOP1, TRAF4, TRIB1, TRIM4, TRIM47, TRPC4AP, TSPAN14, TSPAN9, TTC39B, TXNDC5, UBE2Z, UNC13D, UNC45A, USP4, USP43, VAMP5, VAMP8, VAT1, VEGFA, WBP1L, WIPI1, WNT2, WTAP, WWP2, ZBTB20, ZBTB46, ZC3H12A, ZEB2, ZFHX3, ZFP36L2, ZFP64, ZFPM2, ZNF335, ZNF609, ZNF652, ZNF787

Column: Data_Sheet_1.docx-10-joint_genes_1
Caption: affect CAD risk at P < 8.7 × 10–6 (Bonferroni corrected P < 0.05, **Supplementary Table S1**)  Click here for additional data file
Genes (8): ABO, ACAD10, CDKN2B, EPOR, ICA1L, LPL, MRAS, PSRC1

Column: Data_Sheet_1.docx-12-Blood_eQTL_for
Caption: affect CAD risk at P < 8.7 × 10–6 (Bonferroni corrected P < 0.05, **Supplementary Table S1**)  Click here for additional data file
Genes (18): ABO, BSND, CABIN1, EIF6, FAM177B, FES, GALNT4, GGCX, LIPA, LPL, MAT2A, MRPS6, NT5C2, PSRC1, SUSD2, SWAP70, USP39, VAMP8

Column: Data_Sheet_1.docx-12-Adipose_eQTL_for
Caption: affect CAD risk at P < 8.7 × 10–6 (Bonferroni corrected P < 0.05, **Supplementary Table S1**)  Click here for additional data file
Genes (18): ABO, ARL3, CALHM2, EDEM2, EIF6, FES, GGCX, LIPA, MIA3, MMP24OS, PDCD11, POC1B, PROCR, PSRC1, SFXN2, SURF1, SUSD2, VAMP8

Column: Data_Sheet_1.docx-12-Liver_eQTL_for
Caption: affect CAD risk at P < 8.7 × 10–6 (Bonferroni corrected P < 0.05, **Supplementary Table S1**)  Click here for additional data file
Genes (8): ABO, ATXN7L2, CELSR2, POC1B, PSRC1, SORT1, SUSD2, SYPL2

Column: Data_Sheet_1.docx-12-Muscle_skeletal_eQTL_for
Caption: affect CAD risk at P < 8.7 × 10–6 (Bonferroni corrected P < 0.05, **Supplementary Table S1**)  Click here for additional data file
Genes (15): ABO, AIDA, ARL3, C2orf68, CELSR2, EIF6, GGCX, LIPA, PROCR, PSRC1, SURF1, SUSD2, USP39, VAMP5, WBP1L

Column: Data_Sheet_1.docx-12-Artery_eQTL_for
Caption: affect CAD risk at P < 8.7 × 10–6 (Bonferroni corrected P < 0.05, **Supplementary Table S1**)  Click here for additional data file
Genes (15): ABO, ARL3, CALHM2, EDEM2, FES, GGCX, LIPA, MAN2A2, MAT2A, NT5C2, POC1B, SURF1, SUSD2, SWAP70, WBP1L

Column: Data_Sheet_1.docx-12-Brain_eQTL_for
Caption: affect CAD risk at P < 8.7 × 10–6 (Bonferroni corrected P < 0.05, **Supplementary Table S1**)  Click here for additional data file
Genes (14): AIDA, ARL3, AS3MT, CABIN1, CNNM2, GGCX, LIPA, MIA3, NT5C2, POC1B, POLR1A, PSRC1, SURF1, SUSD2
